Paper: PMC11747552 (part 2 of 3)
Gene lists read by software from the paper's tables and supplementary files (Rummagene). Names were converted to human gene symbols, whatever the organism studied; row order is not kept.

Column: Table2.xlsx-MC-Unnamed_1
Genes (2395): VCL ARPP19 DNAJC1 EP300 BUD23 IL32 PDIA3 FER RAP1B HDLBP ZBTB20 DNAJB9 GYPC GABPB1 RPL9 ACADVL RSRP1 KAT6A CD44 EWSR1 PLAGL1 MRFAP1 ALYREF MYLIP TAF7 LRBA MT-CYB PSMB3 NAP1L4 RAD21 TP53BP2 TPM3 ARB2A FCER1A DYNC1H1 SF3B1 AIP BIRC2 BAX TPSB2 PSMB2 DOCK10 MYADM MLPH MPC2 MT-ATP6 REPS1 MT-ND5 TGIF1 HSPA9 IFITM2 NCF4 RLF ARL15 FAM171A1 ATP5F1B RPS18 NCOA4 RUNX3 PSME2 ELL2 NR4A1 BATF HECTD4 UBE2A COMMD6 CELF2 RPLP0 MAPK6 ACTR3 DNAJA1 SLC26A2 CHD4 RALGAPA1 NICOL1 BEX3 PCNX1 BUD31 FRG1 SKI KPNA4 HMGN2 C21orf91 ANXA5 SRI GNAI2 ARG2 TPSD1 SUSD6 PNN RPL21 PDE8A ECH1 SSH2 SNX1 CD48 SPTAN1 SMAP2 RPL10A ATP5F1D AMD1 ALKBH5 GRK5 IFITM1 CHST11 XYLT1 SNRNP70 YWHAB MCL1 BEX4 MT-ND4 UBB PIM3 FOXO1 GPSM3 MAP4K4 CRYBG1 CCNDBP1 PLXNC1 PLEKHA2 UBR1 SIL1 BNIP2 DHRS9 PTK2B GRB2 ZFAND3 GPI PPP1CC MT-ND2 GPR183 U2AF2 LPCAT2 STAP1 EMID1 NDFIP1 AURKAIP1 PDE3B AP3S1 UGP2 OCIAD2 RPS28 BLOC1S1 NFAT5 DDX24 TBCA SENP5 IL33R IFI16 COPS2 HEXB UBALD2 EXT1 ERP44 DNAJB1 HSP90B1 SRSF3 PMP22 UBXN1 USP22 ARHGAP26 ZNF704 FDX1 GATA2 VIM ANKRD17 PI4KA CYRIB IDI1 ARL6IP5 RPL35A NEDD9 TOB1 COX6B1 MAPK1 WNK1 CNOT6L ANKRD11 MICOS10 SPARC KMT2C REEP5 TBC1D22A SLC66A2 EZR RPS3A TAOK3 DPM3 COX7C EIF3F ST13 ATP8B4 TMEM230 AP2M1 FGL2 RAB2A MBP HECA CLTC CDC42SE2 SMG1 GDI1 SIK1 NEK1 DEGS1 OSBPL9 GLRX FGFR1 PDE3A CIAO2B P4HA1 TOB2 XBP1 DCTN4 NHERF1 TMEM160 CCSER2 CARD11 RAB9A RAB5C ACTN4 VPS51 ADAM12 NDUFS4 NIPBL LTC4S GALC AFF1 CTDNEP1 PTPN1 SFT2D1 CCDC6 OGA FMNL1 OSBP RAD23B MAPKAPK2 CCND2 MTDH UBE2L3 IST1 TNPO1 RAB5A MAP1LC3B BTG1 ZMYND8 TYMP MAT2A RAB10 SVIP PXN PTPN7 ACSL4 SLC18A2 TPI1 CLCN3 SLC11A2 ITPR1 ELF1 USP36 ANKRD10 CTSB ESD CBX3 EMD TOMM7 CTSW TRAK1 CDK17 RPS8 BSG NAA38 CITED2 CAPZA1 EIF3I CLEC16A POR CNPY3 CNIH1 ERP29 ELOVL5 NUP98 EIF4E2 ITPKB MLF1 ZBTB4 MCTP2 SPECC1 CALR RPS5 AHR CDKN1A STUB1 BTK GNPTAB SIK2 MRPS18C RNH1 ARHGDIB SYTL2 YWHAE MEF2D PLEC COX5B PPP1R12A MLLT6 HSPA1B SIK3 DHRS7 NCOR2 KTN1 LYN CLIC1 EVPL PSMD1 GNA13 MBD4 PIK3IP1 TGFBR2 IER2 SAP30 CSF2RB PSMC2 MT-CO3 TRAPPC9 SEC61B RPS9 MRPL43 C19orf53 SYNE2 SAMD4B DCTN3 RPL14 DNAAF9 HM13 PTBP3 PMEPA1 TERF2IP LUC7L BBLN AKAP13 ADRM1 TPT1 CTSD FOSL1 NSG1 ATP6V0D1 SUMO2 ZNF638 FAF1 MAPK1IP1L PRELID2 MSRA PLPP1 WIPF2 CALB2 CELF1 SERPINB9 UBE2S MXD4 ZMIZ1 DAD1 ITCH BCL2A1 ABCC4 SPTBN1 SND1 WDR1 PSMB1 FERMT2 VDAC2 GMFG MAP4 CNBP SNRPB2 ARL6IP4 NOSIP PCBP1 HERPUD2 DPH3 PQBP1 RPL12 DEK NFIC ACER3 CHKA RER1 OGT PNISR ATF7IP MGRN1 DYNLT1 ELOB FOXO3 RTF2 KLRG1 SELENOF TANC1 TNRC6A TAOK1 ZNF331 REX1BD PSMD4 USP15 SRPK2 MITF CALU PRDM2 RBM23 UBA52 SIAH2 ESYT1 WTAP ZNF787 HDC AGO2 VPS53 SNRPD3 MIIP SOX13 KANSL1 FNIP2 RBBP8 KRTCAP2 RBM8A GSTP1 LCP2 KDM6B ACAP1 MCTP1 HERC1 RAP1A ASH1L TSPYL1 BTBD2 THOC2 HCLS1 SERINC1 RPL11 AP1S3 RPL3 ACBD3 NRIP1 UQCRFS1 HNRNPD WDR45 BABAM2 RPS12 UBE2D2 SYNCRIP HAVCR2 SDCBP FUBP1 RPL36 STAU1 ZFAND5 SNRPG MT-ND3 SNRPF RNF7 MCU FAM107B GZMK ARPC2 ADAR LEPROTL1 HNRNPM MED13 YWHAQ OTUB1 FHIT TRIP12 RHOC SSBP4 PPP3CC MANBA CYC1 ATP6V1G1 BIN2 RHOG CAMTA1 PAN3 VWA5A BCAS3 MARK3 S100A10 TNRC18 MYO9B ARHGAP6 HNRNPA0 HLA-A RP2 MAP3K2 CD7 DNM2 COX4I1 BST2 RFX3 ADD1 AKR1A1 IL2RG FAM177A1 CHLSN RPL13A COX7A2 SPCS2 ARHGAP15 EXOSC8 GAS7 RAB6A RNF149 CDC73 RAB3GAP1 CEBPD RRP12 TAF10 CFAP298 ARL8A IFITM10 SENP6 RPS6KA3 FAM13B ESYT2 DNAJB6 LAGE3 EVL NDUFB9 MAST4 EIF4A2 UBE2B CRIP1 HBP1 ETF1 PITPNA TTC7B TTYH3 NHSL3 HLA-DRB5 DNAJC8 ARPC4 IL7R ILF2 COX6C CNN2 FAU HIPK1 JAZF1 RPL22L1 C12orf57 PTMA DUSP1 PTGS1 S100A4 DDB1 SEC16A SAFB MT1X ABHD17A HSPD1 GADD45B METTL26 CCDC85B CAPG H2AJ RPS15 CCND3 SLC2A3 CMTM6 STK4 TTC39B NIBAN2 UBE2L6 LGALS9 SEM1 BRAF RSL24D1 BZW1 TNFRSF21 PRMT2 YY1 COMMD4 ST8SIA6 GTF3A HLA-DRB1 UBE2R2 CHMP2A DDIT3 NKTR VPS13D CAMKK1 PHF1 C1orf162 VTI1A USP11 VPS13C TUBA1B CD22 XPR1 UQCR10 NDUFA12 PFDN2 IRF1 HNRNPA3 LSM7 ATP1B3 PPDPF CCL4 DDX3X CMTM7 PRDX2 NFKB1 AP1S2 DUSP10 STRAP ATP6V0A2 ATP6V1E1 PET100 TIMM17B PIM2 DENND5A MACF1 EIF4A3 FAM222B EIF3E ECE1 NDUFS6 CTNNA1 PHF10 TIAM1 NOP53 IFRD1 SLC25A3 UVRAG RGS2 PCF11 SYNGR2 IQCN CSRNP1 RPS10 CST7 CMC2 PNP CCNI ZC3H12A SEC24A ABCD3 PSMA2 RTRAF TNFSF12 ACVR1B NDUFA1 PARP4 LAPTM4A RPL24 CYLD NDUFB1 RNF11 ADAM17 NFE2L2 EIF3L UFM1 ZBTB1 RPRD2 ATP5PF PER1 JMJD1C ICAM1 PSMB4 STXBP6 INTS6 SHOC2 HLA-E HSPH1 CCL4L2 CHMP3 CXCL16 SPN TNFRSF1B HNRNPH3 TPM4 ISCU RAD51B ADGRE2 PPM1N GOLGB1 UBA1 RHOBTB3 NKG7 RPL7 OSBPL8 ITGAM ZNF609 MGAT5 FKBP2 CSNK2B TMEM176B GNB2 CDC37 RPS19 RIC1 GLUL TNFAIP8 VPS29 MMADHC ATP6V0E1 BPTF FOXP1 VAMP2 NAA50 SIPA1L1 PPIB MAFG SLC25A6 CYB5R3 TMBIM4 NEMF RAF1 RBM14-RBM4 DENND1B PAK1 COX17 NDUFA3 COMT PPP3CA NFIA DCP1A MAF1 MPC1 SPEN TLN1 PTTG1IP WDR33 FLNA RAB32 APH1A LMAN2 PBX1 SDHB SPATS2L PSPC1 POLR2K N4BP2L2 TMED10 CREB5 PDLIM5 TET2 ATP5MC2 POLR2A PABPN1 FHOD1 GSPT1 ARHGDIA RPS29 SP100 PLIN2 RYBP SRSF11 DAZAP2 JTB SETD5 RPL7A LYST RENBP MYL12A KPNB1 EDF1 ITGA9 NSA2 JAK1 H4C3 TLE3 PRKX CD3E APBB1IP PPM1A NDUFB11 TNFRSF14 SPSB3 ERCC1 NFKB2 LRCH1 WDFY2 RAPGEF2 TP53BP1 EDEM2 SSU72 SLIRP CTDSP1 RIN3 TUBB6 RPS6 PGK1 JOSD1 CLIC4 IK PKM RPL17 ITGAV CIB1 LDLRAD4 GALNT3 TBC1D14 MIF KIAA0232 SRRM2 ATP13A3 ELF2 WIPF1 AZIN1 SF3B5 GRK2 GLS SCLT1 ATF4 SF1 RPS16 SPIDR SERPINB1 PBX4 ERH CST3 TOMM22 GSTO1 PLEKHM2 USP8 CERT1 SON TMEM273 ATN1 TMSB4X SSR2 GPX4 NUP58 NAA10 SLC45A3 ARHGEF12 SOS2 MSN EIF1AX LGALS1 MYO1F SIVA1 IRF2BP2 FNDC3A LMNA AGPAT4 RGS10 TAB2 HNRNPAB NDUFB5 TFG JUNB RASSF5 LAMTOR4 GNLY IKZF1 ADNP HLA-B RPL35 TXN PPP1R15B SLC3A2 MED10 ADCYAP1 PTGS2 ARL6IP1 B4GALT1 TSC22D2 NDUFS5 YBX1 SAT2 TEX14 IQGAP1 DOCK8 POLR3C TRPS1 PDE4A RWDD1 MEIS2 NDUFA11 CLASP2 UBAP1 TRIO LYL1 NAMPT YWHAG PIKFYVE BCL3 CD247 LAX1 HSPG2 ARL4A SEC62 PLP2 TBCB LY6E LRRFIP2 JMJD6 ARL4C NEDD8 HINT1 RTN3 AFF4 TMEM233 METRNL H3-3B EML4 FAM53C PLAUR CD59 PPM1H STX5 SNU13 SLC43A3 TMEM50A NXF1 PEBP1 FBXW11 TRAF5 COL18A1 CPPED1 TUFM RPL34 CD164 MAGOH TAF1D IKZF3 SRSF5 AP2S1 PRKCH RPRD1B APOE ZBTB16 NFKBIA SERPINB6 PRRC2C TMEM258 RAB44 CCT4 MRPL52 EEF1B2 TIMP1 MYO10 PPP6R2 DYNLL1 NDUFC1 UBXN4 CCDC91 ATP5F1A UBQLN1 RPL4 ATP5MC1 FUNDC2 PPP4R3A RASA2 HLA-F HSPA5 ATP5IF1 EPS15 SLC25A29 PRRC2B ARHGAP45 SH3GLB2 GPBP1L1 UXT COPA P2RX1 SLC38A2 LAIR1 KDM4C SSR4 CDC42SE1 TMF1 NOP10 TUT4 THRAP3 ASXL1 FRYL AKNA SELENOH PSMA5 ISG20 LTAP1 SNX2 CD151 TMC8 NDUFB6 EIF2S2 DYM RAB27B PUM2 EDARADD MAML2 STK17B DYNLRB1 ADK LAMTOR1 CD9 CAP1 CSTPP1 EEF1A1 ARHGAP4 SELENOW CALCOCO2 FIS1 VPS13B SWAP70 ARID4B NUCB1 FKBP5 VCP SLC44A1 HSF1 SF3B2 HSPE1 TNFAIP3 SLC44A2 PFKFB3 SLC75A1 ANXA1 CXCR4 CD99 SET ACTR2 YPEL5 KCNQ1 TGFB1 EIF6 AUP1 SLC39A11 S100A6 CCT8 SKIL BTG2 KLRD1 SELENOK MRPS21 BHLHE40 ZC3H15 TPP1 SSB PTK2 PRKCB KDELR1 CHCHD2 NDUFA5 RPL23 SRPRA NDUFA13 DHX9 MAP7D1 CTBP2 RPS15A PPT1 KLF7 PPIG MKNK2 OPA1 ZBTB35 TRIR C9orf78 FLOT1 FTO MPP1 PTGER4 STAT4 NXT1 PFKP SPI1 IL6R SNRPD2 IFITM3 DNAJC7 SNRPN CTSG RPL36AL CARD16 MSI2 WDR45B CGGBP1 GHITM HMGB2 CAST RC3H1 TPSAB1 RPS11 FOXN3 DPYD TMA7 CRK WBP11 EIF3G SERTAD2 RPL37A CPSF6 ERF EIF5 SS18L2 EID1 SBDS BRD4 MAML3 NACA TLE5 HSP90AA1 FKBP8 ZRANB1 CLTB SRSF7 MZT2A CREM HIGD2A RBPJ PROCR HUWE1 USP34 KDM6A COX20 MORF4L1 ZNF394 MAP2K3 IRAK3 ATP5F1C RTF1 ADGRE5 PAXX POLR1D VAV3 HCST HNRNPR SELENOM PSMB7 ADAM8 RALB DAZAP1 SEMA4A UBE2M SRP14 UBC PKN1 CAB39 PPP6R3 CSF1 PLD3 STXBP2 ITM2B EIF4G3 CYSTM1 MT2A PPP1R10 NIBAN1 UBE2K JARID2 SMIM3 ATP5MG ZHX2 SEC61A1 SRGN BAZ1A EIF3A DIP2B NUMA1 KRT10 PTEN VAT1 NR1H2 HLA-C PPIA EMC4 PPP1R15A HNRNPDL SRRM1 RBMX JPT1 CTTNBP2 CLK1 ZFR EIF5B RBM38 RASGEF1B PPP2R1A NR4A3 PPP6C RPS2 CADPS SEMA4D DNAJC3 TRIM44 TXNL4A PRPF40A SYTL3 ACTG1 AHI1 IDH2 WDR26 SFPQ IRS2 TMEM91 GUK1 ATRX RPS4X MECP2 LSM8 IMMP2L ZEB2 CLEC2B FBL SLC9A1 SLC38A1 TMED5 ELMO1 RPL19 KLF2 TOMM20 SNAP23 NBEAL1 CD46 BNIP3L UBL5 PTPN2 ZFP36L1 SLC24A3 SELENOT C1QB STAM CAMLG FNDC3B FARS2 ARHGEF2 TECR TMEM219 ELOVL7 RPLP1 RNF181 RBM5 RPL29 PPP2R5A SNX3 CYTH3 GSE1 AHCYL1 KCNH2 AAK1 CYTIP CTSC PACS1 BACE2 LIMS1 NDUFAF8 TTC19 NPM1 KLC1 BIRC3 CHD1 MYCBP2 STARD3NL TMBIM1 RNF10 ZSWIM6 PDE7A PIP4K2A LRMDA BNC2 CNOT2 GRAMD4 CHMP1B FTH1 AGO3 RAB37 DDX5 CD2 CEBPB NSMCE1 TMT1A RPL26 ATP2A2 MLLT1 GSN SDHC GALNT2 PPP1R14B SUCO POLR1H DBI GALNT6 PNPLA2 PTBP2 YES1 COX8A ST3GAL1 SKP1 NOP58 PLCL1 CLTA RPL28 LIMK2 CEMIP2 SLC7A5 XRCC5 PSMB8 SMCHD1 MAZ AKT3 NDUFB3 MON2 CBLB AGAP1 CD84 RPL37 TM9SF3 FNBP1 PYURF SNRPD1 ARHGEF1 UCP2 PICALM SBF2 PGAM1 SNRPE BANF1 GPR65 ARHGEF6 SH3BGRL3 APOBEC3C RPL10 LSM14A LEO1 MBOAT7 ERGIC1 YME1L1 TMEM59 ANP32B IGFBP7 RAN SUN2 FBXO11 FOXK2 SOD1 RHOA KIT PLXDC2 RPL30 ATP5MF ARID1A LCP1 C11orf58 G3BP2 BCL2 SMARCA2 MALT1 ATP5PB NTRK1 HLA-DPB1 XRCC6 ALKBH7 MAGED2 YAF2 RBX1 YBX3 PITHD1 HIPK2 PTPN22 SCFD1 TSTD1 LSM3 KDM2A MTPN CCDC59 UBR3 CNOT1 ITK FBXO34 UBR5 FMNL2 ZNF644 TMED9 TBC1D9B TANK EVI2A ARIH1 GNG5 NDEL1 GABARAPL1 AGTRAP NDUFAB1 RORA GNB1 FXR1 CHD9 CCNL1 ANXA7 ATP5PO PRELID1 CAVIN2 RBM6 NDUFB8 NR3C1 MYL12B NCKAP1L CMTM3 FCGRT IL4R HMGB1 MT-ND1 RAB1A SUMO1 MAP3K5 HAPSTR1 GTF2B MAD1L1 RCOR1 RASA3 SERP1 DOCK5 DUSP2 PDCD4 PFN1 NDUFB10 CALM1 MBNL2 ACOT7 OCIAD1 HYI CTNNBL1 ARRB2 RPS26 SRSF2 NSMCE2 RABAC1 RPL5 TUBA1A PPARD NINJ1 MACO1 POLR2L PSMA1 MRPL23 STX8 KDM4B PPP4R3B DENND4C TBC1D5 CD82 HNRNPK BID HDAC4 FTL HEBP2 ALOX5 ARL8B RBM3 CHIC2 MDH2 LAMTOR5 STK24 AGPS RBM4 PSMB9 B4GALT5 PABPC4 CD96 ATP5PD CD47 DPP7 EIF1 ZFC3H1 VKORC1 ARPC5 RAP1GAP2 CD69 LUC7L3 DDAH2 CSDE1 TAX1BP1 KGD4 MGP SAP30BP NBPF19 HOOK3 DGUOK LARP1 GAPDH RPN1 ROCK1 M6PR SSBP1 TMEM14C ARID1B ATP6V0B POLR1F GZMA GNAQ PALLD TRA2A HSPA1A ITM2A SMURF2 LSM2 ERC1 SAT1 SERTAD1 HIF1A TCP1 PITPNC1 SLC1A5 TMEM259 P2RY14 FBXL5 RBKS CHST12 UPF3B PSMD12 RAC2 CCL5 RPL39 ARHGEF3 EXOC7 CUTA ANKRD28 RBFOX2 OXA1L TMEM179B CD81 DHX36 RAPGEF1 PPP1R16B PELI1 KIDINS220 LARP4B ITM2C CSTB PRKRA RBM39 C1QC STAG1 PAPOLA DTNBP1 SLC25A5 PA2G4 GZMH ABCC1 A2M CPA3 H3-3A ITSN2 LGALS3 PSMC6 NME3 GABARAP NDUFS7 HLA-DMA PRKD2 INPP5A RNASET2 MAPRE2 NRCAM WDFY1 CMC1 CDK2AP2 PRKD3 GOLGA4 KLHL18 SMIM26 RTN4 ATXN1 PSMC1 SCAF11 HERPUD1 YTHDC1 CD37 LDHB SKAP1 RREB1 ATP11B RGS5 HNRNPA2B1 CCNH NBDY DNM1L DYNC1I2 LTB AP3D1 SYAP1 RPS27 EEF2 MRPL41 FNBP4 PRDX1 APEX1 CTNNB1 SRP68 INPP5D RPAIN ODC1 BMP2K AP2B1 ALOX5AP PLAAT4 CDV3 MOB3A TGOLN2 ITGB1 LAMP1 ZFP36 CORO1A SPAG7 RARA MAPK8 IL6ST PARP8 ATRAID CCDC12 TSC22D3 HNRNPU CTR9 NDUFB7 TXNL1 EMILIN2 FERMT3 FKBP1A NONO RIPOR2 CUL3 NCOA1 FAM162A EGR1 COPS6 BTAF1 MORF4L2 PCNX4 RELA SNX17 VPS28 ARPC1B TSPO RABGAP1L HAX1 TRMT112 CDC42EP3 HNRNPC CLASP1 MAN2A1 IER5 PUM1 CEP350 MAFF EIF3H TOP2B SORBS1 EIF2AK3 C16orf54 RASSF1 MGST3 MDM4 ATP5MC3 CD33 PAIP2 KLF4 MPRIP COX6A1 MYO15B NAP1L1 HSPB1 EXOC6B SMURF1 ROMO1 MRPL33 SPART TOP1 RNF115 IER3 RPL7L1 WAC PRDX5 USP53 COPE RALY PRDX6 TESPA1 RPL18A BCLAF1 PCNP CCDC88A ENY2 BRI3 TBL1X PPP2R5C GATAD2A SLC25A36 DENND4A CFLAR STXBP5 UBA7 CD83 RHEB CAPNS1 ZNF706 HP1BP3 CCL3 KMT2E CD3D NCOR1 PCBP2 MYO1D RNF19A RPL6 RPSA PPP2R2A PIAS1 REL TSPYL2 ORAI1 CD74 FYN HPGD SUPT5H OXNAD1 RPS6KA5 IQGAP2 CNST TULP2 S100A11 PAK2 TMEM248 ITGAX AIF1 SURF4 EIF1B LSP1 MRPL51 RFTN1 SRSF9 CYBA MDH1 FBRS LAMTOR2 FARP2 PNPLA8 COX5A DDOST RPL15 CALM3 TTI1 TFDP2 TUBA4A CMIP SCAF8 ZFHX3 HMGN3 UQCR11 CYB5A MED13L GNG2 UBE2D3 CRTAP ZFAND6 SLCO2B1 COTL1 VAV1 DDX6 TAF15 H1-10 NFKBIZ CFL1 AREG ITGB2 OAZ2 DIAPH1 RAB21 ARLN OSTC MZT2B APOC1 SQSTM1 KIAA1549 ARID5A BLOC1S6 ZNF511 COL13A1 FYRD1 NFATC1 ARIH2 IGBP1 MS4A2 NFATC2 RBM33 MRPL57 IDS TRAF3 NUCKS1 PFDN5 WSB1 COX7A2L ALG13 ARF1 LAPTM5 STT3B HEXIM1 PJA2 CLU EEF1D ANP32A RPL41 PHB2 UNC13D DYNLT5 RBIS NBEAL2 STK10 RNF114 MIDN ARL2 RHOB JUN HLA-DQA1 ANKRD44 KCTD20 TRAPPC1 SNRPA1 EIF3M NDUFB4 PCMT1 ITPR2 KCMF1 DDX17 RPL18 PCGF5 TRIM28 PARVG CD52 ZNF207 TRIM24 STAT3 VAMP8 DOK2 PTGES3 RPL22 RPS3 SEC63 ETV6 PPP2CA C6orf62 SH3GLB1 USP47 H2AZ2 ENO1 PITPNB ATP6AP1 TCF25 LACTB VASP TMOD3 ZFP36L2 PSME1 EIF2S3 RNF168 RASGRP4 PRKCA COX14 USP10 HNRNPH1 TPSG1 EFCAB14 COPS9 PHF20 CRYAB EIF4H NRBP1 TNS1 PHIP GRN SSR3 TMSB10 ATP2A3 NPC2 AHNAK CNOT4 SCP2 PIK3R6 UFC1 H2AZ1 MT-CO1 EXOC4 NENF PIK3R1 RUNX1 CERS4 CCT7 EIF3J OST4 AKIRIN1 DIP2C SSBP2 UQCRQ CUX1 PABPC1 CALM2 RPL13 HNRNPF RPL27 BET1L RSRC2 RAB11A TRAM1 ZC3HAV1 PKIG RELB SPAG9 NUFIP2 PSME4 RPS23 RPS25 ANAPC16 SERF2 SRP9 MAGT1 CD53 KLRB1 SAP18 PRKCQ CLINT1 TCIRG1 HADHB GNAI3 SEC61G RNF213 IL18R1 HS6ST1 SH2D2A SLC9A8 TACC1 PLEKHG2 NBAS PPP1CB IL18 PSAP PLCG2 RNF130 ARF6 HLA-DQB1 PLEKHB2 LRRFIP1 CKS2 TALDO1 ABRACL PSMD13 COMMD10 RPL32 CHMP4B PDXDC1 ABCA1 ID2 PAFAH1B1 DHX15 GATAD2B RBM25 PNRC1 RPS21 RPS27L ARHGAP18 EIF4B RAB7A COX7B SLC35E1 PRR13 ILF3 NDUFB2 SETD2 CHD2 ELOC ACAP2 RNASEH2C ZNFX1 PRPF8 VEGFA ETS1 SEC31A GBE1 GSTK1 PHACTR2 ADRB2 PPP1R12B VCF2 DLC1 RPS7 PARK7 PACSIN2 RICTOR NASP STIM1 PIN1 MAP4K5 SRSF10 IFNGR2 PSMC3 UBR4 ANXA6 TNRC6B CDK4 STK17A ENPP3 PTP4A2 ARFGAP3 TAPBP SYPL1 BUB3 DRAP1 COP1 EHD1 SUB1 RPL31 GRAP2 SPINT2 FCER1G TBXAS1 BACH1 NDUFC2 CREB3L2 KAT8 POMP TXNIP POU2F1 CDK15 SCAMP2 PDE7B ANXA4 ERBIN SPOCK2 SZRD1 UTRN RAB8B NDRG2 PRR5 GGNBP2 GPX1 CACYBP GLA ASAP1 SF3B6 EFHD2 APRT GZMB MTCL1 NSD3 CD63 CCS CORO1C PSMC5 TMEM44 PTMS FOSB SUSD1 TRIM69 TAMALIN XRN1 DDX21 CCNL2 GPATCH8 GPBP1 CYCS PDCD6 COXFA4 ARFGEF1 RNF103 CPM ZMYM2 NR4A2 TIPARP YPEL3 RBMS1 DNTTIP2 DDIT4 ABHD2 BLVRA USP12 NBEA KHDRBS1 YWHAZ CIRBP IFFO2 RNF216 TLE4 OAZ1 RGCC CAVIN1 CCT2 ATP5ME SPPL2A TSPAN4 COG5 ATP5MK DDX39A ETNK1 STAB1 HSP90AB1 RPL36A PRKAR1A CDKAL1 SF3A1 GBF1 HNRNPL RABEP1 SPPL3 KDM3B PPP1CA PSMD8 RILPL2 RFX2 RASA1 ARGLU1 TTC28 BRK1 ALS2 DOCK11 EIF4G2 CPQ TAGLN2 RBCK1 UBE2I NUCLEOLIN RAC1 PHLDA1 TRPC4AP APLP2 CAPZA2 SLA BAZ2B INTS6L UQCRH SMARCC1 PCM1 COBLL1 MOB1A PPHLN1 HMBOX1 RPLP2 NF1 ASAH1 SOX4 FOSL2 SPCS1 SNX9 LSM4 SNX29 JUND DOCK2 CMPK1 WWC3 RPL38 RGS13 BCAS2 ARID2 TUBA1C GABARAPL2 GADD45GIP1 RHOH RPS17 TMBIM6 RPS20 WBP2 RBBP6 CSGALNACT2 POLR3E COXFA4L2 TIMP3 SARAF EIF5A RPS27A MT1E STIP1 ILK SYNJ2 FOS KLF6 SEC24B NDUFAF3 OLA1 AKAP9 SRSF4 RGS1 DSTN SLTM B2M ARPC3 RPS14 PHTF1 SH2B3 EIF3D HSD17B11 DCAF5 ANTXR2 GCSAML PSMA7 FEM1C KLF13 MRPS6 NEU1 VPS26A CARD19 BBX CSNK1A1 ISG15 PPP1R2 SRA1 ATP5F1E BTN3A2 RPS19BP1 BRD2 MARK2 NNMT SBNO1 UBE2H STAG2 PBXIP1 RYR3 RNF38 PEF1 TMX4 SVOPL WASF2 CKLF MBNL1 SH3KBP1 LRRC41 USP9X TUBB UQCRB FMN1 IFI27L2 DNAAF2 REV3L SOCS1 BTF3 ATP5MJ DUSP6 LYZ C1QA MAOB PTBP1 FXYD5 RPS24 STMN1 EPB41L2 DCXR TCF12 ACIN1 NUDC AP1G1 ADIPOR1 RELT HNRNPA1 MIER1 NFKBIB RRAGA RNPS1 PDS5A MAPK14 TSC22D1 TCEAL4 OS9 SLC4A2 RHBDD2 PYCARD ATP1A1 CPEB4 HSD17B12 RPL27A FBXW7 VAPA PAG1 USF2 HSPA8 EMP3 TNIK MORC3 IPO7 ZNRF1 NDUFS8 ARHGEF40 SMDT1 TUBB4B ANXA11 TENT5A LIMD2 HBS1L GDI2 TPST2 RPL8 MYH9 PSMB6 SERINC3 CHCHD10 MYL6 EPB41L1 DYRK1A ATP2C1 RERE SEC24D PRNP EPAS1 ERGIC3 PRKCE NDUFA6 RAB34 ACTB ATP6V1F C1QBP VMP1 RACK1 CCSER1 MRPL20 SDF4 BIRC6 ABI1 ATXN10 QRICH1 CYTH1 SLCO3A1 SLC25A33 CCDC107 GNAS RANBP2 CD55 SAMSN1 DYNLL2 CHPT1 LCOR NUP153 ANKRD9 HLA-DRA CAPZB MAPRE1 MKLN1 MRTFA TRA2B RPS4Y1 PTPN6 TRERF1 SNRPB CRBN CDC14A FDPS CANX WWOX RPL23A HNRNPUL1 TMOD1 ATG7 SEC22C HPGDS QKI PIK3CA MT-CO2 STX11 CREBBP ARF4 STK40 SEC11A HMGN1 YY1AP1 SAR1A SERBP1 CAMK1D KPNA2 PDCD6IP EPC1 SYF2 TRPV2 KIF13B BCAP31 RPS13 SUPT6H BTG3 TAGAP IDH3G EIF3K LDHA CRLF2 ST3GAL4 HLA-DPA1 GPCPD1 HERC4 BTBD9 BCL7C RHEX SAMD4A SMAD3 FBRSL1 SCAND1 SMYD3 TYROBP LPP ARMH1 SH3GL1 PTPRC

Column: Table4.xlsx-Sheet1-Table_S4_DEGs_of_mast_cells_tumor_vs_normal_related_to_Figure_2
Genes (644): VDAC2 NAMPT RILPL2 CNST HNRNPM SKIL STK17B RAP1B PTGS1 EIF5 RIC1 NINJ1 CLIC1 RABAC1 EMILIN2 HNRNPH3 PPP1CB MIF ABCA1 GMFG CCDC92 ATP6V0B ATP5F1B GSN SF3B5 SNX29 NOP58 MICOS10 CSNK1D ETV6 SARAF DAZAP2 PPP1R2 MSRA SIK2 CAPZB SAMSN1 LDHB LYST GLUL PSMB1 PKIG MIER1 HSF1 CIB1 DDX3X MAFF REPS1 AHNAK GAPDH MTDH UBE2I STK4 SRP14 HEG1 ATP6V1F TBC1D14 RPSA RPS6 PLAUR CREB5 HDC ASH1L RPLP0 ARF6 SERPINB6 FKBP5 SH3BGRL GTF2B CTTNBP2 EPC1 IL4R FUS NXT1 SFPQ IQGAP1 SFT2D1 TRAPPC1 DYRK1A LMNA ACTR3 PRKCA PDE8A ZEB2 MAML3 SEMA4A ENPP3 LGALS1 NFE2L2 KDM6B DUSP10 ATP2A3 TLE5 SON EIF3L RHOH ITSN2 NCOR2 GABPB1 CHCHD2 NAP1L1 PSMB9 PRRC2C RAP1A PABPC1 BIRC3 MRPL33 CALM1 TUBA1B CANX DLC1 MECP2 FBXO34 MAST4 CMIP FAM177A1 AKAP13 CUX1 ANXA4 PRDX6 PHF20 EIF4G2 REL DOCK10 ARID4B FBL RPL22L1 SPCS2 SMYD3 CD9 CPA3 PSME4 SLC1A5 RFX2 CLK1 EFHD2 TMEM176B TUBA1A GNB1 JARID2 BZW1 FTL DNAJC1 IFFO2 RPL6 MCTP1 LCP1 SEC11A DUSP6 EIF3F TMOD3 RPS17 REX1BD WSB1 DYNLRB1 RBM3 GALC BAZ1A EIF2AK3 DDX5 SKI NBAS IRAK3 NCOA1 CD53 SEPTIN9 BLVRA CHMP1B BCL3 EWSR1 CAPZA2 RGS1 GATA2 RPL13A ATP6V1G1 SLC66A2 CSRNP1 PDCD4 TMED10 RALY KMT2E GNAQ FOXO3 AP2M1 SETD5 HLA-B SYNGR2 ENY2 PCM1 STAT3 H2AZ2 ARHGDIB BRAF MS4A2 TIPARP ST13 SNRNP70 SMCHD1 PTPN1 SLC24A3 AGO3 SUMO2 ANP32B RNF130 GNAS CD44 ATP5MJ LDHA TSC22D3 MLPH TMEM59 VIM CYRIB RPS20 ATP11B DENND4A RHOA MORF4L2 PARP4 BABAM2 CAST SEC61B ZMYM2 AHI1 NFKB1 TPM4 EXT1 MAPRE1 DYNC1H1 RAB2A TUBB4B PIAS1 SF1 HMGB1 RNF149 ATP5PO POMP MCTP2 MAPK6 NUP98 LEO1 TIMP3 ADAM8 HERC1 RPS11 GRB2 CDC42EP3 GNPTAB ARPC2 ANKRD44 ENO1 SPINT2 UBE2D2 BMP2K JMJD6 RPL23 ACER3 TPSD1 FAM107B RPL35 UBE2D3 DSTN VAT1 DOCK2 TNFAIP8 NDUFA6 HSPA5 B4GALT5 GATAD2A DPP7 ARHGEF6 VAMP2 RASSF1 UFM1 SPAG9 INTS6 HNRNPA2B1 HDAC4 ELOC TOP1 HNRNPD NOP53 ARLN SET TXN ZNF704 WDR45B PMEPA1 CIAO2B HMGB2 HLA-C SSBP1 TMBIM4 GNG5 ANXA11 HSP90B1 RPL17 BRK1 IL33R IST1 HNRNPA3 ALOX5 PYCARD CTNNBL1 N4BP2L2 VAPA CCNL1 MYADM NHSL3 PTGES3 PTPN7 ZFAND6 SIVA1 ERCC1 ZMIZ1 RAC2 ATF4 KCNH2 BHLHE40 RBM39 SBDS TSPAN4 CHST11 PRR13 RPS6KA3 FER ZNF331 LCP2 PAFAH1B1 ANKRD9 HLA-E MARCHF3 ARF1 RAPGEF2 ADAM12 ELF1 GNAI2 TMEM259 RAN ZFAND5 RSRP1 CDC14A KLF6 TAF1D NFAT5 ACTR2 MAN2A1 FBXO11 PCMT1 NDUFB4 CELF1 UQCR10 EIF4A3 KIAA1549 MBNL1 TAOK3 GRAP2 RCOR1 GLA LAPTM5 IDS CLEC16A CHD2 MRPS21 YWHAQ HNRNPA1 VCP PRKX AMD1 EIF4A2 MRFAP1 HNRNPK NFKB2 MRPL52 LPCAT2 ESYT2 STAG1 XRCC6 BIRC6 CPEB4 GSE1 BST2 ATP5F1C TRIO FNBP1 HNRNPDL CYCS TRA2B MAP3K8 USP34 ABRACL RPL23A LITAF UBXN1 CAPZA1 SLC7A5 FLOT1 FKBP8 SKP1 GNB2 BCL2A1 SEPTIN7 ARID1B CHKA UBE2K PPP6R3 ARPC3 BANF1 SRSF7 ZHX2 ANXA1 NDEL1 ELMO1 RPL37A HNRNPH1 RELB RTF2 TMEM233 RAB34 USP9X GPR65 PRKAR1A ABCC1 CSNK1A1 EIF4H SIPA1L1 KIT AKNA ATP5PD MACF1 MORF4L1 FTH1 LRRFIP1 SYTL3 RANBP2 MYH9 JTB USP15 WWOX ACSL4 ITGAX PRKCE ABCC4 CAP1 ZBTB16 PABPC4 HIPK2 UBE2H TMEM50A C11orf58 EIF3E CRLF2 MYO9B SNRPN SVIP SLC25A6 CEBPB SERINC3 MAGT1 PEBP1 PIM2 RPL4 AP3S1 PICALM TNIK PRDX5 TUBB ANXA7 ADGRE5 VMP1 RPS6KA5 HIF1A ANKRD28 CXCL16 SRGN MCL1 ARL6IP4 ACBD3 BNC2 CD37 YWHAZ IQGAP2 AFF4 IL18 CD55 STXBP6 TSEN54 CCND3 ZFAND3 EEF1A1 HNRNPA0 H1-10 SLC18A2 CELF2 SRRM2 CAVIN2 SERP1 SELENOK POLR2K KIF13B IKZF3 DIP2C SLIRP TNFSF12 QKI ARL6IP1 AGAP1 SMAD3 PACSIN2 KMT2C PNP UBE2B PLP2 WIPF2 SEPTIN2 RAB11A MSI2 UFC1 ATP6V0D1 RNF115 PPARD CSDE1 ITPR1 G3BP2 NFKBIZ ZSWIM6 PPIB HNRNPC HAX1 NUCLEOLIN MAPKAPK2 PAG1 PDLIM5 HPGDS SLC44A1 AHR ARIH1 WTAP RAB27B NBEAL1 ARF4 FOSL2 CDC37 ATXN1 FKBP2 SF3B1 ACTB SSBP2 MANBA EIF4B NSMCE1 DDX24 YBX1 RLF ATP1B3 RAB1A CST7 RPL21 RPL31 IL18R1 PPP2R5C ZBTB20 LIMS1 ITM2C EMD PGK1 MRTFA STXBP2 SDCBP MBOAT7 FYN TAGLN2 CCNI HLA-A XBP1 TPSAB1 TNFAIP3 VWA5A HNRNPF HIPK1 CMTM6 RPS27L COPA LRMDA P4HA1 HOOK3 PARK7 ANKRD11 RBM6 SYAP1 VPS29 ITGA9 CTSB ELL2 CIRBP RAB8B ABCD3 TBXAS1 GHITM MARK3 PRKCB H2AZ1 MGST3 OSBPL8 SAMD4A CALB2 CRIP1 RACK1 RHOC PUM1 TPM3 RGS13 ARL6IP5 MAPK1 KDM2A SNRPB LEPROTL1 RASGEF1B SLC39A11 NR4A3 RTN4 NR3C1 UBR5 ARHGAP15 NUCKS1 TP53BP2 SIK3 SRSF5 JMJD1C APOE BTG3 SMIM3 CREM PAK1 PFDN2 JOSD1 PSMD8 MAGOH CPM CYTH1 DNAJB6 VEGFA CDC42SE2 CADPS

Column: Table4.xlsx-Sheet1-Unnamed_1
Genes (646): GNB1 SIK2 SNRNP70 RNF130 ATP5MJ ELOC CADPS CLIC1 UBE2D2 LITAF SVIP MCL1 CYTH1 RPS11 MT-CYB GNG5 WWOX BST2 ZBTB20 BZW1 WTAP HNRNPA0 VPS29 USP15 UBXN1 PIAS1 RHOA FLOT1 ARID1B MAGT1 EIF3E EMILIN2 HLA-A HERC1 AHI1 ZFAND3 SLC18A2 PNP GTF2B KIF13B HNRNPD SF3B5 NFKB2 SUMO2 PPP6R3 AHNAK ATP5PD CSNK1D SAMSN1 MAFF TNIK ZNF331 ARPC2 TAF1D NR4A3 LEPROTL1 PAK1 RPL21 EIF4A3 PAFAH1B1 ITSN2 SIK3 VAMP2 TMBIM4 RAB27B TMEM59 KCNH2 RCOR1 TPM4 MAN2A1 SAMD4A DYNLRB1 ANXA4 PRKX MARK3 CLK1 MORF4L1 HNRNPC TPM3 FAM107B CHST11 SLIRP EFHD2 DNAJC1 USP34 AP2M1 VEGFA IL18R1 SPAG9 PHF20 MANBA NFAT5 ARIH1 TMEM259 HNRNPM DUSP10 BHLHE40 APOE EIF3F RABAC1 SKIL FYN PABPC1 MAPRE1 ARID4B RTN4 EIF4H TPSD1 NUCKS1 ACTB FNBP1 TNFAIP3 XRCC6 DENND4A SLC7A5 KDM2A PDE8A ELF1 YWHAQ NFKBIZ ABCA1 FOXO3 WDR45B IDS RPL37A PPP1R2 GAPDH TNFAIP8 SFT2D1 DPP7 PSMB1 CTNNBL1 SBDS PGK1 BTG3 MGST3 TAGLN2 MAPK1 MRPS21 ZMYM2 NDUFA6 AHR WIPF2 HSP90B1 ARHGAP15 HPGDS ALOX5 EPC1 GRB2 PPP2R5C ZMIZ1 NCOR2 DNAJB6 SETD5 ABCC4 RAB34 STAG1 VCP SLC25A6 EIF5 HOOK3 RTF2 HLA-C STK17B FBXO11 ANXA7 PSMD8 SIVA1 RASGEF1B ITM2C MRPL52 IST1 KMT2C AFF4 HNRNPF SLC66A2 NXT1 IQGAP2 LDHA SFPQ AMD1 ADGRE5 DAZAP2 DLC1 CMTM6 CAST UBE2K MSI2 TUBB PRKCB BCL3 UBR5 POLR2K RPS20 SERINC3 RPS27L EIF4G2 ANXA1 NUCLEOLIN H1-10 MCTP1 AGO3 LMNA GHITM FKBP8 RGS13 RAB1A N4BP2L2 ABCC1 INTS6 HNRNPA3 REL RSRP1 MT-CO1 OSBPL8 WSB1 CDC14A TSPAN4 BNC2 REPS1 RBM39 VWA5A PCMT1 EXT1 SRGN AGAP1 BANF1 RPL22L1 CDC37 PUM1 COPA EWSR1 GATAD2A TP53BP2 ZNF704 LRMDA RPL35 SARAF TPSAB1 PARK7 ESYT2 MT-ND2 MT-CO3 BRK1 SRP14 MIER1 MAST4 PCM1 HNRNPDL ARLN GNAS RIC1 IL4R PDCD4 QKI CYRIB MT-ND4 CCNI RASSF1 RPL31 DYRK1A CTSB TRIO HIF1A LAPTM5 SEC11A HIPK1 CD55 NAMPT AKAP13 CSDE1 RHOC IL33R RELB ARF4 ATP5PO ANKRD11 MRPL33 SYTL3 ATP5F1C CALB2 G3BP2 DIP2C CCDC92 CRIP1 STXBP2 SMAD3 NSMCE1 PACSIN2 HNRNPH1 ATF4 BRAF DYNC1H1 C11orf58 SEMA4A JMJD6 TSEN54 PTPN7 PTGS1 LRRFIP1 DSTN GSE1 ANKRD9 NOP53 KIT MAML3 TLE5 ASH1L RHOH TRAPPC1 GLUL DUSP6 SRSF5 MACF1 CPEB4 SPINT2 RBM6 RAB11A HMGB1 LIMS1 PRKCA UBE2H SLC44A1 ACTR3 SMCHD1 ATP6V0D1 IQGAP1 CHD2 CNST TBXAS1 SF1 CYCS ZFAND6 LEO1 ENO1 MBOAT7 ATP6V1F B4GALT5 JARID2 RPL17 UBE2I SF3B1 BIRC6 RPL6 ANXA11 SSBP1 NHSL3 ARL6IP5 FUS EMD ARF1 RPSA TRA2B RILPL2 CCNL1 RFX2 ACER3 RPS6 ENY2 HDAC4 ZEB2 YWHAZ RPS6KA5 CTTNBP2 TIPARP ADAM8 YBX1 HEG1 CREB5 SERPINB6 STK4 MIF CALM1 CXCL16 GNB2 ATP2A3 MAGOH DOCK10 MYH9 EEF1A1 ITGAX ELL2 AKNA NBAS UFM1 IKZF3 FTH1 TIMP3 MAPKAPK2 SYAP1 MRTFA ENPP3 TOP1 TMEM176B ITPR1 ZSWIM6 PRKAR1A LDHB UFC1 LGALS1 NBEAL1 ARL6IP4 VIM PFDN2 NCOA1 ARPC3 CIB1 NINJ1 HAX1 NFKB1 SIPA1L1 TMEM233 ANP32B CD9 TMEM50A ARHGDIB HNRNPK LYST LPCAT2 UBE2D3 EIF2AK3 CPA3 PRDX6 HNRNPA2B1 VAPA GRAP2 NUP98 TUBB4B ACBD3 SYNGR2 CAPZB ANKRD44 ARHGEF6 SNX29 PMEPA1 RALY FTL CD37 RBM3 ABRACL DOCK2 MYO9B KIAA1549 PRDX5 PPP1CB STAT3 CAVIN2 LCP1 JTB NDEL1 CUX1 ATP11B ATXN1 PEBP1 MAPK6 EIF4B CIAO2B MECP2 SERP1 ARF6 DDX3X MAP3K8 GATA2 PARP4 RLF GSN ANKRD28 PAG1 CHKA CELF1 MORF4L2 SKI BABAM2 MBNL1 NAP1L1 SRRM2 IL18 ELMO1 CST7 CD44 VMP1 CD53 ATP6V1G1 BMP2K SLC24A3 RPL23 SELENOK RGS1 PIM2 PICALM JOSD1 EIF4A2 RAP1B FOSL2 IFFO2 GMFG VAT1 TSC22D3 CEBPB DDX5 PRR13 MLPH CSNK1A1 ACSL4 TAOK3 TMOD3 ITGA9 CAPZA2 RACK1 PTGES3 BIRC3 RNF149 SLC1A5 VDAC2 CHMP1B GABPB1 CAPZA1 CCND3 RAP1A LCP2 CIRBP TBC1D14 HNRNPH3 UQCR10 CANX ACTR2 PLAUR BLVRA SNRPB SNRPN MTDH ERCC1 SMIM3 JMJD1C NDUFB4 MSRA ATP1B3 PTPN1 CPM PLP2 HMGB2 RNF115 CRLF2 KDM6B CDC42EP3 GPR65 GNAI2 ATP5F1B FKBP5 KMT2E SSBP2 SON SKP1 CREM ZBTB16 BAZ1A RPLP0 CMIP BCL2A1 NR3C1 STXBP6 H2AZ1 ADAM12 PRRC2C GNPTAB SET CDC42SE2 HDC ZHX2 RPL4 RAB2A CLEC16A RAB8B CELF2 PSME4 SRSF7 RPS17 NFE2L2 ARL6IP1 POMP IRAK3 H2AZ2 GALC FAM177A1 MCTP2 PABPC4 FER ABCD3 MICOS10 RPS6KA3 NOP58 HLA-B MT-ND1 TNFSF12 HLA-E CAP1 ZFAND5 RAC2 AP3S1 MYADM FBXO34 ETV6 DDX24 ATP6V0B TMED10 HIPK2 TUBA1A TXN MRFAP1 RAN PDLIM5 PRKCE SPCS2 PPIB FBL GLA TUBA1B SH3BGRL P4HA1 RAPGEF2 XBP1 USP9X EIF3L ST13 PSMB9 RPL13A UBE2B PYCARD SMYD3 PKIG SDCBP CSRNP1 HNRNPA1 MS4A2 HSF1 RPL23A GNAQ SEC61B FKBP2 CHCHD2 SLC39A11 PPARD RANBP2 KLF6 REX1BD HSPA5
